Paper: PMC10014721
Gene lists read by software from the paper's tables and supplementary files (Rummagene). Names were converted to human gene symbols, whatever the organism studied; row order is not kept.

Column: DataSheet1.docx-1-Gene
Caption: Click here for additional data file
Genes (5): ACTB, CBR3, CHST13, FCGR3A, FZD7

Column: DataSheet1.docx-2-gene
Caption: Click here for additional data file
Genes (86): ACHE, ACLY, AKAP6, ALAS1, ANKRD55, AP3B1, APOA1, ARHGAP5, ASS1, ASTN2, BRSK2, C7orf57, CA13, CALM3, CBLN2, CD96, CDC14B, CLASP2, CLPP, CLSTN1, CYP2U1, DCAF10, DNM1L, EARS2, EEF1G, ELAC2, ERICH2, ESAM, EXOC6, FAM91A1, FOXD4L1, FOXK1, GABPA, GBP6, GRIN2D, HHAT, IDH3A, IQGAP1, JAKMIP1, JHY, LILRB1, LIN7A, LRRC2, MAP3K4, MRPS23, MTERF4, NCBP1, NEFH, NR1D2, NT5DC1, PDE1C, PHACTR1, POP4, POPDC2, PPIA, PRDM11, PRL, RPEL1, RPL36A-HNRNPH2, RTL5, SAP18, SBF2, SCIN, SEMA4C, SLAIN2, SLC35B1, SMIM30, SP3, SPAG9, STAT2, SUGCT, SUPT6H, TADA1, TBCA, TDRP, THADA, TMOD3, TOMM22, TRAPPC12, UNC5C, USP33, VCL, YY1AP1, ZNF491, ZNF496, ZNF652
